Paper: PMC12085048
Source: Rummagene, which extracts columns of genes from supplementary tables. Genes are given as human symbols even where the study used another organism, and not in the table's order.

Column: 13643_2025_2848_MOESM2_ESM.docx-0-
Genes (15): RPS15, RPS25, RPS27, RPS19, RPS16, RPS24, RPS20, RPS26, RPS18, RPS5, RPS17, RPS23, RPS13, RPS21, PSMD1
